Paper: PMC6360867
Source: Rummagene, which extracts columns of genes from supplementary tables. Genes are given as human symbols even where the study used another organism, and not in the table's order.

Column: v2.xml-Table_1-Unnamed_0
Genes (20): CD3D, CD3G, FCER1G, GZMB, HLA-DQA1, HLA-DQB1, HLA-DRB1, IFIT1, IFIT3, IGK, IGL, LCK, LCP2, MX1, OAS1, PRF1, RAC2, STAT1, SYK, TAP1
